Gene lists read by software from the paper's tables and supplementary files (Rummagene). Names were converted to human gene symbols, whatever the organism studied; row order is not kept.

Genes (123): PRCD, ELAPOR2, FCAR, FZD4, KIFC2, EMP2, COLEC12, DLX5, FRY, SORD, TBX15, TNFRSF13C, SNX25, LMCD1, KCNA3, ITLN1, CAPN3, CLDN9, VSIG2, C5orf46, XPR1, ADCY9, ERN2, GIMAP5, ACHE, CEACAM21, CDC6, TPSAB1, LILRB3, TDRKH, FBXL6, LILRA2, ALDH1A1, CCDC146, LILRB2, NRGN, MTURN, LILRA5, P2RY1, PLOD2, XKR6, KLHDC7B, HYDIN, STEAP4, KLRD1, RGS6, RHEX, DCST2, SACK1H, RP1, CYP2D6, CCR1, CD22, ROPN1L, MPDZ, SHC3, NKD1, CLDN4, CDH15, BHLHE41, OSCAR, ARHGAP11B, PRMT8, GAS6, TSKU, ARHGAP39, SYNJ2, RDM1, GIMAP4, EMP3, GIMAP8, SMAD9, CCDC33, LILRA6, TCF4, FNDC1, CCL18, TNFRSF19, ST6GALNAC5, IRX2, MAPK8IP3, DACT2, GCNT4, C1orf21, PBX1, EIF4EBP1, MYEOV, TMEM220, DUSP4, SOX2, ITLN2, TRPV1, TOX3, SPN, MOCS1, RXRG, ZNF471, ATP13A4, GAS2L2, ZNF366, ITGA11, KHDRBS2, LRRC32, THBS2, PTGFR, GIMAP1, S1PR1, CD79A, SCNN1D, MRGPRF, FOXA2, GIMAP7, SLC6A16, H2AC18, PTPRM, LAIR1, CATSPERB, NEDD4L, HCN3, MMP28, TGFBR2, ONECUT1, KCNQ5
Column: oncotarget-08-71430-s003.xlsx-Table_S2-Unnamed_1
Caption: a result, 3,499 lncRNAs had high-frequency alterations, most of which were intergenic and trans-lncRNAs (**Supplementary Data S2**)

Paper: PMC5641060
